Paper: PMC9938109
Gene lists read by software from the paper's tables and supplementary files (Rummagene). Names were converted to human gene symbols, whatever the organism studied; row order is not kept.

Column: 41598_2023_Article_29859.nxml--a
Caption: relate to the part of the methane flux variability associated with this factor (Fig. **1**)  Parameter tables for (a) location analysis including basal peat 14C age and mcrA gene counts and (b) location of multiple years of comparable flux study sitesSiteC1C2C3C4C5C6C7C8
Genes (6): C5 C2 C7 C6 C4A C3
